Paper: PMC7005662
Gene lists read by software from the paper's tables and supplementary files (Rummagene). Names were converted to human gene symbols, whatever the organism studied; row order is not kept.

Column: MGG3-8-e1081-s001.xlsx-RD_Panel-Gene
Caption: March 2017. OMIM numbers and reference transcripts using GRCh37 are given in the Table **S1**  Click here for additional data file
Genes (58): ABCA4, AIPL1, BBS10, BEST1, CACNA1F, CACNA2D4, CDH23, CDH3, CDHR1, CEP290, CERKL, CHM, CLN3, CNGA3, CNGB1, CNGB3, CRB1, CRX, CYP4V2, EYS, FZD4, GUCA1A, GUCY2D, IMPG2, LRP5, MC1R, MYO7A, NR2E3, NRL, OPA1, OPN1SW, PDE6A, PDE6B, PHYH, PITPNM3, PROM1, PRPF3, PRPF31, PRPH2, RAX2, RBP3, RDH12, RIMS1, ROM1, RP1, RP2, RP9, RPE65, RPGR, RPGRIP1, SNRNP200, SPATA7, TRPM1, TTC8, TULP1, TYR, USH2A, WHRN
